Paper: PMC12373512
Source: Rummagene, which extracts columns of genes from supplementary tables. Genes are given as human symbols even where the study used another organism, and not in the table's order.

Column: 42255_2025_1333_MOESM15_ESM.xlsx-Li_SourceData_ED_Fig4-Extended_Fig_4A
Genes (14): DNAJA3, HSPA9, LONP1, CLPP, PITRM1, MIPEP, HSPE1, CLPX, HSPD1, PMPCA, GRPEL2, XPNPEP3, PMPCB, GRPEL1
